Paper: PMC4660286 (part 1 of 3)
Source: Rummagene, which extracts columns of genes from supplementary tables. Genes are given as human symbols even where the study used another organism, and not in the table's order.

Column: mmc2.xlsx-Purified-GENE_NAMES
Caption: 587 putative SUMO1 substrates and 815 putative SUMO2 substrates in A549 cells (Figure 3B; **Tables S1**)  Table S1. SUMO1 Proteomic Dataset in Uninfected and IAV-Infected A549s, Related to Figure 3
Genes (1447): VPS29, HDHD5, RNH1, MRPS34, TOP1, TBCB, G6PD, CTPS1, NR3C1, CENPB, FARSB, PSMB3, ETV6, BLVRA, TUBA4A, ARF4, PHF14, UCHL1, ZNF687, ZBED1, FUBP3, GNB2, ADK, MCM2, BEND7, ATPAF1, PDF, BCL9L, ATP5F1A, KMT2A, LTA4H, ACAT2, INTS5, EIF3B, TBCC, WDR12, PIAS3, ATN1, EIF4A1, PGD, RPS3, XRCC5, GGCT, GTF3C2, TBL2, IRF2BP2, ZBTB9, CENPT, USP39, PIK3C2A, TOLLIP, H3-3A, PMM2, STAT1, POLR3D, SUPT6H, SLC16A1, PRKCI, RPL9, HSPB1, RPL22, ILF3, MGA, QNG1, NQO1, SLF1, RAB5A, TKT, FOXP4, KMT2B, RUVBL1, ADSS2, INCENP, HMG20B, PCBP1, BYSL, RPL27A, ARL2, CRYZ, IARS2, SMARCC2, SEPTIN11, RTCB, PSMD10, RAB8B, ATP2B1, SNRPA1, MCM7, SUCLA2, ZNF800, CAD, NPAT, CSE1L, ZNF106, NCOA3, SIN3B, GTF2I, MAK16, MISP, RALB, ZHX1, ARID4A, BRD9, TNRC18, IWS1, SMAD4, HMBOX1, ANP32B, DLST, CBX3, RPL28, MCM5, ATP5F1C, MRPL13, UGDH, ARHGDIA, CDC5L, KNOP1, SPRYD4, NCOA2, ENO1, RPL11, NCEH1, SMARCA1, ABHD14B, HNRNPH2, LDHB, CENPI, CYFIP1, PDXK, CASP8AP2, IRF2BPL, RPS11, SCCPDH, SAE1, ZBTB38, MGST3, ZFHX3, NSD1, SND1, SF3B3, CPSF7, NAXE, PDHB, PSMB4, THOC1, ABHD10, TFE3, GSR, TUFM, ACAT1, MKI67, LRRFIP1, WDR18, SPTLC1, BLM, URB2, SMARCA2, NARS1, EEF2, MRTFA, HPGD, NFATC2, PSMC3, SERPINB1, ZNF281, SF3B1, SHMT2, RSL1D1, MSN, EZR, CPS1, PPIB, PSMC5, TPR, AKR1B10, FNBP4, NUDT5, CHRAC1, TXNL1, TMEM165, CTBP1, MLEC, POGZ, NOL11, RPA2, SMARCE1, NRIP1, DSP, IDH2, ZMYM2, TACC1, CHD8, RRP1B, GLYR1, RNF2, PEBP1, MAT2A, ZBTB20, PRMT3, PRPF40A, SCAMP3, PPM1A, SRM, CHD2, EIF3D, EIF3I, GTF3C3, MYO1B, SNX27, PCF11, PGAM1, BCOR, ADAR, VAMP5, ZNF292, TUBGCP5, ZNF579, TCF7L2, WDR4, VDAC3, APRT, BOD1L1, CHD3, RPL23, RPS2, AIMP2, DDX21, USP34, SUPT7L, RECQL, QDPR, ETFB, SERPINB6, FLNB, SEC13, PGM1, CSTF2, NIT1, HMG20A, CCT2, TENT4B, GSS, RPL27, RAB5C, CREB3L2, MRPL37, CDCA2, CFL1, CHERP, TRAP1, NOP58, SMC6, NOP53, ETV5, GPI, ZRANB2, HSPE1, AFF4, WDR75, MAFG, PARK7, PAAF1, RRP12, PRPF19, PSMA4, CPNE1, COIL, CHORDC1, PSMB5, TUBB3, STAT3, CBX5, YBX1, ZNF280C, RESF1, SRRM2, CTCF, CLSPN, COPA, NOL8, ADISSP, ARFGAP2, SETX, NCOR1, VIM, ZC3H11A, GM2A, CDCA8, DDX52, RPS29, NDUFS2, TEAD3, FDXR, RAB6A, RRAS, RBM14, U2AF1, WDR33, RPS27L, CLTC, ZNF462, RPL18, SLC25A6, POLR1C, HP1BP3, ECHS1, ANXA1, BCCIP, PPA1, MAFF, RRP15, SH3GL1, H4C1, ZBTB44, ITGA3, RBBP8, HSPA5, APOD, DCD, ACTG1, ZNF496, RBM12B, HCFC2, U2AF2, PPRC1, CENPF, COMT, POLR3F, PPP5C, RPL37A, TOP2A, CTSD, RPL6, TRRAP, RTF1, ALDOA, NAF1, TRIM25, DCLRE1A, TES, SF3B2, PUF60, ZNF24, MRPL2, PCNA, CCAR1, UTP14A, TAF3, AKR1C2, RAB10, HSPA14, ZMYM1, RAB18, TRIP6, MYCBP2, YWHAE, MCM4, HSD17B4, UGP2, NSMCE2, ZNF326, RLF, TRA2B, NSD3, RAB13, MAGT1, YWHAQ, MBD1, CPAP, PRRC2C, C1orf35, CSTF1, SMC3, TAF5, SRRT, TDG, RPL32, CRIP1, CTNNBL1, ZNF592, RAB7A, TRIM24, ZMYM6, AHCY, NBR1, ZC3H14, EPRS1, RPS16, SF3B4, SLC25A3, PSMD2, LARP1, NAE1, TP53BP1, ZNF644, PHF21A, GRHPR, BDP1, LASP1, LEO1, ATP6V1B2, SSRP1, FTSJ3, HNRNPH1, DHFR, ZMYM3, NACC1, HNRNPA0, MAPK1, MBIP, MYBL2, TOP2B, RBM26, PRDX4, ESYT1, CPNE3, PSMC6, RAN, CDK11B, MYG1, CLASRP, OSGEP, NCOR2, SREK1IP1, BRD3, NUCLEOLIN, CORO1C, BRD4, RFX7, ZC3H18, GNL2, PGK1, RPS6, HNRNPC, SURF6, CTNNA1, RAB8A, INTS12, MLLT1, ZKSCAN8, INO80, RCC2, MYH9, TESC, MIDEAS, S100A6, BCLAF1, ACTR1A, SMC4, PIGK, ADRM1, SCRN1, DUSP12, ARID1B, VPS26A, BPTF, XPC, IDE, MSANTD4, RPS9, UQCRQ, HM13, SLC25A5, CAPN1, DDX17, SEC22B, CTTN, FASN, CEBPB, KRR1, POLDIP2, RAD18, BICRA, SLF2, PRPS1, MCCC2, PRPF3, TBL3, NOL9, FN3KRP, USP9X, IMPA1, SEC23B, ANXA4, MRPL15, RTTN, CWC15, NSA2, CENPO, HNRNPUL1, FOXM1, HDGFL2, GTF2F1, BMS1, ZSWIM9, PDCD6, GOT2, SPEN, XRCC6, GSDME, NIPBL, RBBP6, RPS3A, PRDM2, BRD7, NPEPPS, C8orf82, MVP, YIPF5, RPS27, MID1, PSMD7, EPC1, RANBP1, ASH1L, PCYT2, TASOR, ZBTB33, AKR1D1, SARNP, MED7, ACLY, C5orf24, HAGH, TUBB4B, ADNP, SP1, JUND, WDR43, EIF4A3, TRIM4, NCAPH, UBTF, CCAR2, RPL7, RPL24, USP7, ZNF609, LDHA, PRMT5, ANKRD11, HNRNPK, OLA1, MPHOSPH8, PRPF8, MRPL22, MAP2K1, GDI2, RUVBL2, SIN3A, SETDB1, NKAP, NLN, RPA1, SUMO1, SRSF2, ARPC1B, DIDO1, MITF, PRKDC, SP100, PIAS1, MEF2D, HSF1, IMPDH2, RBM28, SAFB, VEZT, ZC3HAV1L, EMC8, PSMB2, FOXA2, RCC1, KMT2C, TCP1, TRIM33, INTS3, EPHX1, CCT6A, GOT1, ZNF148, RAB21, ZNF746, MDC1, SMU1, KDM6A, UBE2K, RPL36, FUS, CHD1, NCBP3, FOXK2, CLIC1, SMC1A, FIP1L1, YKT6, SRBD1, TSFM, H3C15, MESD, CD2AP, ACOT7, CENPC, SERPINB9, BNC2, PEPD, ILF2, RPL5, RPL15, APOBEC3C, METAP1, HUWE1, HTATSF1, ARFGAP1, FANCD2, CSNK2A1, PSMB8, SAP30BP, PYCR3, RPS23, DCK, GON4L, SNIP1, ZBTB1, DDOST, COPB1, MRPL19, ZBTB2, PDE4D, OSBP, P4HA1, RPS28, NCOA6, AP1M1, RPS24, UBE2I, SMCHD1, MATR3, MTHFD1, PTBP1, CCT8, ADNP2, SF3A2, SRSF3, MLLT3, SH3KBP1, HSPD1, ANXA5, KLF5, SUPT16H, SLC25A11, IDH1, ZFR, CAPZB, AHNAK2, MRPL3, TPI1, ACTR2, GSTO1, SLX4, SETD2, SLC25A10, PSMA2, CAMK2D, HKDC1, NUP98, NDUFS7, SOX9, MYO1E, PTRH2, NGDN, PSMB6, NCAPH2, MRPL45, SEC24C, BUD23, ZNF263, FBL, LRPPRC, DYNC1I2, RHOA, SPIN1, SNRPD2, GATAD2A, PIAS4, DCTN4, PMPCB, FBXO22, TERF2IP, CFB, MAP1B, HADHB, PRPF40B, APEX1, PHF12, GTF2IRD1, CSRP1, GET4, UFD1, CYB5R3, ATF7IP, CENPU, MPHOSPH6, MAML2, SQOR, ASXL2, ETHE1, TRA2A, RNF111, SAP18, NFRKB, SRRM1, EIF3H, ZKSCAN1, RAVER1, PPP1CA, UTP15, PHF6, RIF1, ZNF518B, ACTR3, PHF2, TGM3, YTHDC1, GMPPB, CAPZA1, SEPTIN7, BHLHE40, ARHGEF17, MFAP4, EXOSC9, KDM1A, RPL38, EIF2S1, CDK5, CARM1, HNRNPA3, NAP1L1, ACO2, DNAJC8, PPP4C, THOC6, TEAD1, HNRNPA2B1, THRAP3, BPNT1, HSPA8, PSMC4, PRDX1, GNL3, BEND3, PRP4K, S100A4, CCT5, TEX10, UIMC1, HSDL2, SKIC8, EEF1D, NLE1, H2AC21, SMC5, IDH3G, ZNHIT6, KLF3, PWP2, NDUFA10, NIF3L1, DAXX, DDX1, EAF1, TRAM1, WDR55, TBL1XR1, TUBB, BAZ1B, ILK, SFPQ, LMAN2L, STT3A, MRPL39, IMPA2, EXOSC7, SURF4, DDX10, ITGB3BP, RPL7A, TINF2, TGM2, CENPH, TAF10, CAPNS1, PDLIM7, ME1, AHCTF1, DAPK1, HCFC1, KDM2B, BCL11B, JUNB, IK, RPS6KB1, HSP90AB1, PRMT1, PAF1, RPL34, ATP2A2, ARID1A, TARDBP, MYOF, YEATS2, BAZ2A, TMED3, RPL19, TMCO1, SUCLG1, AKR1C3, NPLOC4, ZBTB7A, ECH1, ESD, RPL21, ATF7, RPL23A, RPL13A, NUDT16L1, FECH, RPL35, CDC73, DGCR8, DR1, CMAS, MRI1, NACA, HEATR1, ZBTB4, RPS18, MYADM, ZZZ3, CFDP1, ARL6IP4, RAB35, GPATCH8, SPCS3, S100A11, CAPN2, PBRM1, JUP, CAPZA2, CACYBP, PDLIM5, PRDX3, RBBP7, MED9, TASOR2, PSMC2, PSMA6, TARS1, RPL17, RPL8, STRAP, RRS1, AARS1, ABR, DLD, SF3B6, AKT2, ALDH3A1, SF3A1, SLX4IP, KIAA1958, NXF1, GALK1, RSL24D1, NT5DC1, PSIP1, GSTZ1, HADHA, MSTO1, UQCRC1, DHX15, DECR1, SAP130, ARPC2, PLAA, SEPTIN9, ARID3A, MSANTD2, JUN, RGS10, OGDH, MYPOP, BRCA1, EMG1, RAB2A, MORC4, HARS1, RNPEP, SQSTM1, CCT3, MEAK7, EHMT2, IARS1, HSPA4, RNPS1, C14orf93, GCLM, SNRPD1, UBA2, CHAF1A, NUP43, RPS14, ZHX2, NAT10, PFKP, ZNF445, PTGR1, MED14, BRCC3, HSP90B1, SNRPA, ATRX, PCBD1, DDX23, KDELR2, PHB2, BBX, AGFG1, GNB1, RSF1, COTL1, KDM5A, UPF1, UTP6, ZCCHC7, MSL1, RPL31, PLRG1, BRIX1, NDUFS1, MCM3, VDAC2, HACD3, ACADM, GATAD2B, SAFB2, ACTL6A, DHX36, MRPS5, STAG2, MED1, VDAC1, ANAPC4, POLR1G, PES1, ACOT9, PNN, HIPK2, RBM19, NPM3, SMARCA5, WDR3, MYLK2, HNRNPU, ARID4B, CWC22, EPC2, MBTD1, PSAT1, SFXN1, IRF2, MDN1, BRMS1L, NHP2, MAX, SNRNP40, INTS4, RBM8A, RPS8, TMEM11, NFIL3, CHD9, NMT1, QTRT1, TIMM29, TMPO, DDX27, PAFAH1B1, PTMA, ARPC1A, UBN2, FKBP4, KCTD1, CDK1, ERCC4, YWHAG, SEPTIN10, SLC25A13, RAB14, RPL29, TACO1, COPE, CBX4, FLYWCH1, GTF3C1, SUPT3H, CAP1, ACSL3, ZMYND11, PPP1CC, IPO5, MYBBP1A, IMP4, NUP214, RALY, ABCE1, BAZ1A, PNPT1, P4HA2, ZMYM4, HADH, FOSL2, NT5C2, TARBP1, ALDH2, DNTTIP2, RAD21, TUBB6, ZBTB21, AHNAK, DDB1, POR, ZNF518A, ALDH18A1, ZCCHC17, CPOX, PSMD14, ZNF638, AHCYL1, HSD17B11, ZNF280D, PHF11, PDS5A, RPS13, HSD17B10, HOMEZ, SLC2A1, RPS4Y1, CEBPA, TAF4, PSMA7, ETV4, SBDS, MAP2K2, HSF2, CDK6, NONO, ALDH1A1, PPIA, FAM120A, TCF20, PKM, ZBTB25, ALDH9A1, CYRIB, LMNA, RREB1, TCERG1, RP9, KHDRBS1, PSMG1, ARK2N, NSMCE3, GMDS, DDX3X, DNPEP, LMNB2, PSMD3, LPP, HNRNPD, ATIC, KPNB1, CALD1, PPHLN1, COPB2, DDX18, GMPR2, URB1, IRF2BP1, ZFP91, SORD, ARCN1, PTPN11, EIF3F, WDR36, WDR82, SRCAP, ZNF618, PPP1CB, PPP1R26, PRR12, LRRC59, TOMM40, PHF10, L3MBTL2, RRP9, TLN1, MFAP1, EXOSC2, BUB3, SON, NUMA1, NKTR, PFN1, LLPH, SUPT5H, RAD54L2, FHL2, ZHX3, NIT2, MRPS18A, PTGES3, YY1AP1, NOL6, MRPL18, AKR7A2, PFAS, SET, OTUB1, UBA1, ZEB1, NOB1, PDCD11, SART1, SMC2, TOPORS, WDR5, MORC3, ACAA2, TIA1, LMNB1, PPP3CA, XRCC1, FDPS, PSMA1, ZBTB5, CEBPZ, PSMD8, CENPQ, POLR2H, LCORL, DSG1, MPHOSPH10, ARG1, MDH2, AHSA1, POLD2, VCP, JMJD6, FSCN1, DDX6, EXOSC10, EIF6, FLNA, SDHA, RPL26, MT-CO2, WDR74, AP2M1, POLR3E, PPP2R2A, FSBP, SYMPK, NR5A2, PRSS3, EFTUD2, RPL10A, KCMF1, LCOR, PRDX6, PPP6C, SPINDOC, SRC, CEBPD, FABP5, RPL14, PGAM5, SLTM, CENPV, RNASEH2B, ZNF532, STIP1, HNRNPF, ERLIN2, CIZ1, SFN, RBM12, PNP, GFPT1, HDAC2, RAP1B, PHF20L1, RPL18A, RPN1, NFAT5, UQCRC2, ZNF451, RBM25, KARS1, LIMS1, ZNF202, RPS4X, CTSL, AP3D1, CTR9, YLPM1, SRSF6, PRDM11, NSMCE4A, KYNU, PDS5B, BRD8, SMS, TFPT, IGF2BP1, SEC31A, TRIM28, PRPS2, NCOA1, SMARCC1, RPL4, LIN37, BCORL1, EME1, PCM1, CBR1, LMCD1, NACC2, DSC1, PPM1G, RANGAP1, PHB1, MCM6, KRABD3, CDC42, DHX9, FOXA1, GTF3C4, HSP90AA1, ACTN4, CSNK1A1, ARL8B, HNRNPM, MAT2B, ZEB2, BMAL1, H3-7, PML, PLPBP, NSDHL, ZBTB10, NOC3L, GTF3C5, EMD, COXFA4, PRPF6, RAI1, COPS5, AZGP1, DDX24, WARS1, MAFK, NAA15, PTER, KIF5B, DNAJC9, TFRC, PDHA1, ASNS, FOXP1, USP14, WDR77, CHD4, USP5, HNRNPH3, RBM27, MYO1C, CCT7, RAC1, UBE2M, FARSA, ANXA3, SMARCAD1, ZMIZ2, NSMCE1, MDH1, NOP2, NOL10, AKR1A1, FGF2, ZNF282, PYGB, GNAI3, SUMO3, SLC25A22, ZNF318, IL18, RCOR1, RBBP4, EP400, DDX20, SNW1, RAB34, ZC3HAV1, DCAF13, KCTD15, GART, EHMT1, AATF, TIMM50, PSMD1, ZNF444, CPSF1, NIFK, SCRN2, DPYSL5, TALDO1, XRN2, HNRNPL, DYNLL1, ZNF777, CDK4, KLHDC10, PIAS2, CPSF4, SLC7A5, NUDC, PSMB1, CFAP20, MACROH2A1, DKC1, TAF6, BAZ2B, NPM1, PHIP, PPP2CB, XPO1, ACP1, RANBP2, DSTN, GEMIN5, MLF2, CHAMP1, RAB1A, MIS18BP1, NCKAP1, SHMT1, KIF4A, PRPF4, PA2G4, DPYSL2, SUZ12, NOP14, NUDCD1, ZMIZ1, YWHAZ, CORO1B, SUMO2, CUX1, SRFBP1, ZNF646, EXOSC4, FANCI, LRIF1, FHL1, CPSF2, U2SURP, SRSF1, ATP5F1B, CIAO1, SP3, ZC3H13, RPL13, THOC2, WDFY1, DDX5, PSMA5, NADK2, AKR1B1, RACK1, WDR1, WIZ, RPL3, UTP18, PSMA3, SLC25A1, MAML1, HDAC1, RPL35A, EEF1G, CCDC25, YY1, SNRNP200, SEH1L, SRSF7, ACIN1, PARP1, CBR3, MIF, CBX1, NFIC, IDH3B, LGALS1, COPG1, ACTN1, POLR2A, UTP3, PPP3R1, ARID2, NOP56, SKIL, GAPDH, ATF6B, EIF2S2, PPIG, SATB2, MTREX, CAP2, ADH5, ESF1, ESRRA, LSM12, RPL12, LAS1L, CCT4, UTP20, IDI1, TUBA1C, ZBTB14, NOC2L, PAICS, CTBP2, NKRF, RHOG, TXNRD1, MORC2

Column: mmc2.xlsx-Substrates-GENE_NAMES
Caption: 587 putative SUMO1 substrates and 815 putative SUMO2 substrates in A549 cells (Figure 3B; **Tables S1**)  Table S1. SUMO1 Proteomic Dataset in Uninfected and IAV-Infected A549s, Related to Figure 3
Genes (566): TENT4B, DNAJC8, ZFR, CFB, BRMS1L, RESF1, SIN3B, NIPBL, CENPI, SAP18, ZBTB1, HTATSF1, ZNF638, EHMT2, BLM, CTNNA1, CTR9, RBM28, MSANTD2, PIK3C2A, UTP20, C5orf24, MLLT1, ARID1B, SART1, SF3A1, SPEN, NSMCE4A, AHNAK, BAZ2B, SON, PARP1, PHF2, DDX21, KDM1A, SSRP1, DR1, BYSL, SMAD4, SLX4IP, ATF7, ZNF462, SNRPA1, GTF2F1, ADNP2, MORC3, ZRANB2, PAF1, CIZ1, BRD4, ZNF609, ZNF106, SAP130, PCBP1, ZMYND11, LCOR, MED14, RPL22, BRD8, GNL3, ZNF800, RBM12B, FLNA, DNAJC9, H2AC21, CUX1, RANBP2, NSD3, YWHAQ, GATAD2A, DDX52, ZMIZ2, ZNF24, RSL1D1, HIPK2, CEBPA, TOP1, GATAD2B, BCOR, ZC3H14, SPINDOC, CDC5L, INCENP, CHD2, BRD3, NOP56, LRIF1, UTP14A, FOXM1, UIMC1, GTF3C3, CBX5, SUZ12, MYPOP, ZNF518B, ZNF518A, SUPT16H, UBN2, TRA2A, TAF6, POLR3E, ILF2, PTMA, EPC1, PHF11, POLR2A, NFAT5, FOXP1, SRFBP1, RIF1, TRIM28, NSMCE3, FNBP4, SARNP, CD2AP, CWC22, BNC2, THOC2, TOPORS, POLR3F, HMBOX1, PRDM11, SRBD1, SETX, CLSPN, MBD1, ZFP91, JUN, NKTR, GNL2, MBTD1, MAFK, ATF7IP, TMPO, NHP2, AFF4, TBL3, MCM3, MED7, ANAPC4, SMARCA5, NCOA2, RBM19, SETD2, MCM2, HP1BP3, ZNF280C, ZNF318, YEATS2, MLLT3, HNRNPUL1, CREB3L2, BCL11B, ADRM1, RRP1B, ZNF292, LEO1, AATF, FOSL2, ZBTB2, TAF5, LLPH, TASOR, SNIP1, USP7, UTP3, PTPN11, SUMO2, PML, INTS4, NCOR2, ZBTB10, KCTD1, XPO1, PIAS1, BMS1, NGDN, SMARCC1, RBM8A, ZBTB33, ZBTB25, ESF1, TASOR2, HEATR1, ZHX3, EAF1, RAB18, CENPH, MAP1B, ZNF592, H4C1, RBM26, VAMP5, RCOR1, ZHX1, ZSWIM9, ARID4B, PBRM1, HSF1, BAZ2A, PHF14, PSMD7, DDX27, WIZ, TOP2B, PDS5A, TFE3, SLTM, LMNA, SURF6, ARHGDIA, SMC2, NAT10, RAD18, SMARCC2, BAZ1B, SAFB2, RNF111, PHF20L1, MPHOSPH6, RANBP1, IRF2BP2, CLASRP, NSD1, TPR, HOMEZ, RBBP6, SMCHD1, BEND7, AHNAK2, MPHOSPH10, ZBTB44, TNRC18, NSMCE1, KDM5A, ZC3H18, SAFB, FANCD2, BCORL1, KCTD15, ZNF282, TRIM24, SLC25A22, MYBBP1A, UBE2I, MATR3, MRTFA, HSF2, PDCD11, SUMO1, TERF2IP, CENPB, CHD1, FOXA1, SYMPK, JUND, CENPF, ZMIZ1, FOXK2, ZBTB21, PHF21A, LRRFIP1, JUNB, SEC22B, ZNF687, KNOP1, FUBP3, CDCA8, MGA, UBE2K, ZNF202, FIP1L1, HMG20A, TRRAP, ITGB3BP, ZZZ3, NFRKB, DKC1, NOL6, PNN, NACC1, ZBTB7A, RBM27, ZNF445, EFTUD2, TAF10, WDR3, ARK2N, LIN37, MAML1, KLF3, ZNF263, CWC15, RAI1, ZNF646, INTS3, ADNP, AHCTF1, ZMYM4, SMARCAD1, SIN3A, TFRC, EME1, CEBPD, BDP1, ANXA1, EPC2, CHD3, GTF3C1, ZKSCAN1, WDR36, NCOA3, CHD4, GTF3C4, SLX4, MYLK2, PRDM2, PPRC1, BPTF, PTBP1, KIAA1958, BCL9L, RTF1, SOX9, NOP2, NPAT, HCFC1, HMG20B, ZNF777, ZBTB20, ACIN1, SUPT6H, DPYSL5, RREB1, MORC2, ZBTB5, ZMYM1, GLYR1, NIFK, NCBP3, KRR1, MACROH2A1, MED1, KLF5, BEND3, GON4L, GTF2I, MBIP, ESYT1, EP400, NSMCE2, ERCC4, FTSJ3, HCFC2, CENPU, TFPT, MEF2D, DDX18, L3MBTL2, CBX4, SLF2, ZMYM3, SETDB1, ZHX2, NOL11, NCOR1, DIDO1, BAZ1A, ZNHIT6, DDX10, CDCA2, IRF2, PSMD8, RANGAP1, CHD9, DAXX, RBM25, MAFG, INTS12, ZCCHC7, DDX23, CEBPZ, RAD21, KIF4A, ZBTB4, CENPC, RRS1, ZNF532, SKIL, SMC3, XPC, SFPQ, CTTN, NACC2, MTREX, U2SURP, EXOSC9, ZNF451, CDC73, RPL31, NOP14, TRIM33, THOC1, DLST, ZMYM2, CENPT, SP1, IRF2BP1, CEBPB, ETV6, LAS1L, SMC1A, NFIC, MYBL2, GTF2IRD1, FSBP, SUMO3, SMARCA2, NUCLEOLIN, BCLAF1, SF3B2, BHLHE40, ANP32B, ADAR, BRCA1, ZNF280D, RLF, MCM4, CCAR1, ZNF148, ZNF444, SNRPA, SMC5, INO80, UBA2, CENPQ, DNTTIP2, ATF6B, NAF1, YKT6, CPSF2, CHAMP1, BRD9, ASH1L, RSF1, ZBTB9, ZNF496, IWS1, FOXP4, NUMA1, SP3, YLPM1, FANCI, ZNF618, ARID2, ZBTB38, DCLRE1A, NRIP1, ZNF579, DGCR8, RBBP8, THRAP3, SP100, PHF10, WDR33, USP39, TAF4, ATN1, TCERG1, SNW1, WDR43, TAF3, COIL, GPATCH8, MSANTD4, MPHOSPH8, ZC3H11A, CTCF, SUPT5H, CENPO, WDR75, EHMT1, MAML2, USP34, EXOSC10, ZEB1, TINF2, HNRNPC, NFATC2, PUF60, SUPT7L, SRRM1, PPP1R26, C14orf93, CPSF1, NOP58, TDG, CBX1, SUPT3H, ZNF644, CDK11B, ANKRD11, ATRX, PRPF8, PIAS4, ZNF281, GEMIN5, UBTF, H3C15, NCOA1, MORC4, RUVBL1, CASP8AP2, TP53BP1, PHIP, SMC6, KMT2C, POGZ, SRCAP, PDS5B, MAFF, PES1, BBX, PRPF3, DDX24, RAD54L2, ARID4A, RRP15, SMARCE1, ZC3H13, PCF11, NOL8, GTF3C2, BICRA, PHF12, POLR3D, SF3B1, PIAS3, ESRRA, NUP214, NCAPH2, MSL1, SATB2, ARID1A, TCF20, SMARCA1, NOC3L, MIS18BP1, CFDP1, BRD7, SNRNP200, IK, IRF2BPL, SAP30BP, SRRM2, CHD8, HSPA14, TUBGCP5, CSTF2, PPIG, NFIL3, MKI67, NPM1, TOP2A, ZFHX3, RRP12

Column: mmc6.xlsx-Substrates-GENE_NAMES
Caption: changes in TAP-SUMO2 A549 cells following incubation at 43°C for 30 min (Figure 5A; **Table S5**)  Table S5. SUMO2 Proteomic Dataset in Unstimulated and Heat-Shocked A549s, Related to Figure 5
Genes (1459): TIMELESS, FEN1, TFCP2, KAT2A, RAD54L2, ZSCAN25, HDAC1, RPLP1, PELO, LYAR, GEMIN5, ASH1L, TAF5, PRCC, NR0B1, ANAPC7, WBP4, ARK2N, TFIP11, PES1, CASP3, ZNHIT6, UBE2N, HIRIP3, MCM3AP, NPAT, MRTFB, SAFB2, ESRRA, NET1, RPL14, GNL2, MIS18A, XRN2, CDK7, JMJD1C, UBR4, ACIN1, NKRF, SLTM, KDM3A, ETV1, ZMYND11, LIN54, CREBZF, ZNF444, CCAR1, ELK3, HNRNPA3, ANXA4, IRF2BP2, NSD3, HMG20A, TIPRL, GTF2E2, SMARCE1, ZNF784, RPS25, DCTN3, BCAS3, RNF8, TICRR, SNIP1, RBM19, MID1IP1, LRRFIP1, TRMT112, SMC1A, ATF6B, WIZ, HSF1, ARMC1, EHMT1, CDK1, CTCF, ANXA11, JUND, ZXDC, BLM, ZNF770, ZRANB3, NCOA2, GTF3C2, CEBPZ, TFRC, TET2, NUP88, SKP1, DGCR8, SPR, PCNP, TFAP2A, RCOR1, DDX56, TRIM33, PKNOX1, ECT2, HNRNPC, PML, ATP6V1E1, RAB18, PPARG, SFPQ, RRP8, NUP35, DNAJC8, JRK, TWF2, PBRM1, CHAMP1, PGM3, KLF3, WT1, DNAJC7, HSPB1, POLA2, IPO4, SMARCAL1, DDX52, PCF11, RBM34, RBBP6, CCNB2, TMPO, PSMD1, PDS5A, PIAS1, POT1, ZNF787, RRN3, POFUT1, BRAT1, DLGAP5, LIN37, INO80C, SUMO2, WBP11, RNF40, TEAD1, TPR, THOC7, UBXN2B, BRD3, SMTN, RFX7, SLFN11, TERF1, CTNND1, HNRNPLL, RRP12, ZNF518A, ELF4, PAFAH1B3, TDP2, PDCD11, GTF3C3, RIOX2, SFMBT1, EEF1B2, PSMC3IP, TOX4, GTF2IRD1, ZNF496, RBM5, SETD1A, RANBP2, MBD3, ETS1, KCTD1, RBM12B, METTL16, NOM1, ZGRF1, RBM6, MYC, NGDN, BRD4, POLR3D, MLH1, PDIA3, PHF10, SNRPB2, ZBTB5, ZBTB9, BICRA, ATF7IP, HIPK1, EIF4H, FBXO7, RRP15, UTP18, LEO1, HOXC10, FRG1, RBM26, GPATCH4, SLX4IP, DHX37, AR, NAF1, MITF, HNF4A, MORF4L1, ESF1, DDX24, IDI1, TINF2, NCAPD3, CDK13, RBM45, WWTR1, NCOA3, DVL2, GPRC5A, PPIL2, EXOSC3, TOP1, CBX2, RALGAPA2, POLL, TNRC18, JDP2, HSPD1, ACBD6, CENPB, PPHLN1, GEMIN2, DNAAF5, TGS1, CHD3, ZNF639, DHFR, RNGTT, TASOR, TSNAX, TOPBP1, BNIP2, RPS6KA4, HDX, STXBP4, RAD21, COPS3, MBTD1, LUC7L3, HMGXB3, ZBTB10, NR4A1, SCRN2, AKAP8, TCF12, WTAP, MRFAP1, GLIS3, RPS27A, NCOA1, ZNF282, DROSHA, FAM50A, PUS7, TAF9, CDCA5, AKR1B10, SIX5, APTX, UBA1, SFR1, NAB1, FCF1, HOMEZ, UBQLN1, PRR12, PARK7, MTREX, DNAJC9, CUX1, FXR1, HNRNPA2B1, ANKRD16, POLE, SAE1, MRTFA, RBM33, TRUB1, NONO, CEBPD, ZNF180, ZBED1, PDS5B, UBN1, ZNF48, PMVK, CCDC43, SMARCAD1, CHD7, AKR1C2, RFX1, HTATSF1, IRAK2, DDX23, POLR2G, PARP1, NSD1, HMBOX1, MVP, ERCC5, GTF3C1, ZBTB4, BNC2, NAA10, FOXM1, SETDB1, SIN3A, BPTF, FANCD2, RBM8A, NCOR1, WRN, CFAP298, PRDX4, CENPQ, PSMC1, C14orf93, PARN, ILKAP, SAMHD1, RPAP3, NMRAL1, DDX59, CIAPIN1, IRF2BP1, GTSE1, PSMD7, KMT2B, BLVRB, GABPB2, INCENP, XRCC5, ZNF446, SRRT, MAML1, DNAJA1, NOPCHAP1, TRA2A, RAI1, NUP50, TFE3, HPRT1, ZGPAT, DHX36, CYCS, RLF, WDR33, SAP18, SENP6, TOP2B, NIFK, CENPO, BAZ1A, BRCA1, ELF2, SSRP1, FHL1, CBX4, GTF2F2, MED7, KPNA2, GON4L, FAM177A1, ALX4, KIF4A, BCL11B, AKR1C1, PHF3, NOP9, SUPT3H, YY2, ANP32B, RANBP1, PRC1, ELAVL1, SKA3, CENPF, SCAF11, ATF7IP2, POLK, DPF2, THRAP3, KLF12, PPP2R5D, RPS7, MLX, AKR1D1, PRR14L, ZBTB20, ARNT, ZNF609, USP3, BAZ2A, PNN, TMOD3, CHD9, MAML2, ZHX2, RBM27, PRPF3, PARD6B, RCOR3, XBP1, CENPI, POLR1A, GLI1, CDCA2, ARL14EP, ZNF202, AFG2A, SUPT7L, MTUS1, FIP1L1, REV1, ALDH3A1, ZHX1, YY1, MYEF2, RBM4B, WDR43, STAG2, ALKBH5, GDAP2, SUPT5H, BAZ2B, PELP1, TAF6, SIX4, CHD4, ARID5B, STUB1, CHAF1A, NSMCE2, SUMO3, EHMT2, ZNF460, HDAC5, RBM10, NACC1, PTMA, UTP14A, EVPL, MCM10, SUGP2, FOXA2, MSL1, ETF1, RNF2, SF3B1, TCF20, CENPH, CDKN2AIP, FOXC1, RAD51AP1, HAUS7, NAB2, IQGAP1, ZBED5, POLR2E, MED13, RBM15, EME1, UTP6, TOP2A, ANXA5, SMC6, HSPA8, XRCC6, UBTF, TSR1, SATB2, HSPBP1, TOMM34, ETV4, BRMS1L, TOPORS, ZBTB37, BRD7, ZNF746, KIAA1958, TOE1, BASP1, RSL1D1, CLK1, ITGB3BP, AS3MT, BUD13, ANAPC4, PHIP, SLF1, PPRC1, SQSTM1, RPRD1B, ATF4, WAPL, RUVBL2, INTS3, TP53BP1, FOXA1, SCML2, POGZ, RNF213, TAF12, ZBTB14, CAAP1, STAT1, SPEN, ZFP91, GCLM, YWHAB, MORC4, RERE, GNL3, IMPACT, MED27, AKIRIN2, YEATS2, PALB2, KMT2C, PLAAT3, RPS12, SAP130, HP1BP3, SCAF1, DHX9, ZNF638, PPP2R1B, TRIM27, DNAJC10, NSUN5, SLC1A5, MCM8, RGS3, SMARCB1, ARHGAP11A, KIF20A, SF3B2, EIF3E, PGAM1, DDX47, NCBP3, ATN1, ZNF318, ZMYM2, KIF2C, ACD, GLO1, VEZF1, GSDMD, NR2C1, UCHL5, MEF2D, POLR3F, ZBTB2, SP1, FNBP4, ZNF148, MCM7, MPP1, RBM39, PRIM2, NUDT1, SPOUT1, TCEAL4, GTF2F1, BAG5, YWHAE, BCLAF3, CSTF2, MCMBP, CACTIN, PDIA6, CWC25, LMNA, ZNF213, MED29, CENPU, RNF111, CLINT1, SNW1, EP400, CBX5, FANCI, ZMYM3, SKIL, KDM3B, CIZ1, BARD1, HSF2, SDAD1, CTDP1, MLLT1, DDX27, GPATCH2L, MED12, LENG8, DCPH1, BCLAF1, ADI1, PPIL4, RBM28, PBX1, ZMAT2, UBXN2A, THOC1, CPPED1, SAFB, MBIP, LARP7, CAVIN1, NOC4L, PSMD12, NVL, ZMYM1, GINS1, PIAS4, TSC2, CDCA7L, RRP7A, L3MBTL3, UBE2T, SNRPD2, RXRA, AEN, BMS1, PSMD11, ORC3, KANSL2, PRIM1, CDT1, MSANTD4, ZZZ3, PSPC1, CDC34, GABPA, TENT4B, BCL10, NSFL1C, MCM4, TFPT, ANKRD12, PMS1, RBM23, NUAK2, TCF3, CACUL1, MNX1, ASRGL1, OGFR, PCBP1, ZNF711, AHR, KDM1A, MCM3, ACP1, BEND7, FOXP1, PRPF31, ELOB, SSB, PSMA7, TFDP1, PPIE, PRPF6, TNS4, AIP, MED1, BANP, NASP, SERPINB9, SRSF9, TXNDC5, BAP1, GTF2I, PNMA8A, HJURP, DSCC1, NFAT5, HCFC2, TERF2, SNUPN, LARP1, SLF2, ETFB, CFDP1, ZNF592, ZC3H11A, NHP2, NUP93, ADNP2, ZFPM1, SP100, ARID3A, ANP32A, PRDX6, KIF18A, VCPIP1, HOXC9, IFT22, RSRC2, HPCAL1, ZMYND8, YLPM1, RPL10A, GIPC1, CEBPA, RANGAP1, MNT, ORC6, PMS2, ZMYM4, UTP11, NCLN, TFAP2C, ZNF644, SUPT6H, KDM4B, MAML3, C19orf47, TCERG1, BCL9L, ADNP, GINS4, MSH6, HPF1, ZNF777, ZNF451, ELF1, PPIG, BCORL1, ZFHX3, MDC1, KRABD3, CCDC97, MED25, UVSSA, GATAD1, HMCES, NUBP2, SMARCA5, NEIL2, TSEN34, SAP30BP, SRRM2, ZBTB44, GNL3L, GGA2, ZBTB40, ZBTB33, BHLHE40, PSIP1, SRRM1, CBX6, POF1B, WDHD1, ATAD2, EXOSC9, BRWD1, GMEB2, GTF3C4, RAD18, NACC2, POLE3, PRP4K, FAF1, RNASEH2B, SPRTN, PWWP2B, CLK3, COX6B1, ZNF106, ZNF280C, IRF9, CREB3L2, NSRP1, RSF1, RESF1, SUPT20H, ZNF195, RAD51C, HDGFL2, MAGT1, CHD1, NSMCE1, PHC1, EIF3K, MATR3, WDR76, EPC2, ARHGAP19, NIP7, RBM25, OGFOD1, RPRD1A, NSMCE4A, PHF23, MASTL, UHRF1, XRCC1, RUVBL1, MECP2, ZMIZ2, TGIF1, EXOSC10, SUGP1, PTGES3, MYL6, CWC22, FUBP3, PTPN1, FIGNL1, ERCC4, PRPF39, KIN, PUM3, CCAR2, UIMC1, NOP58, U2SURP, GLYR1, RBM22, TAF4, LCORL, SHB, SMCHD1, XAB2, FOXK2, HNRNPL, PABIR2, MYSM1, ANXA1, NFKB2, RBM15B, PHF2, ATP6V1C1, LAS1L, ERCC6, CIC, THAP11, TRAPPC3, CASP8AP2, UBE2I, NUP133, MED17, MYBL1, TMA16, CETN2, DDX31, MAGED2, UNC119B, FADD, C5orf24, CPSF1, ARID2, MORC3, PDCD4, TAX1BP3, ZNF280D, BRD9, ZNF646, ARID4A, HIVEP1, MLPH, CDC42BPB, CDC5L, BYSL, EHF, USP5, RNF216, ICE2, DTX3L, COIL, SMAD4, PAPOLG, ZBTB6, RBBP8, POGK, SLBP, TOP3A, SKA1, L3MBTL2, AHCTF1, FTL, SNX12, NELFCD, LRRC42, MORC2, TAF10, NKTR, TRIM28, CFB, UBN2, NOSIP, AKR1C3, SNAPC2, KRR1, RALY, RREB1, DHX38, RPS5, IRF2BPL, NELFA, KIFC3, TASOR2, THOC2, CHD6, PWWP2A, ZNF319, ZBTB12, ZNF143, NRG1, RACGAP1, RSBN1L, POLR1G, ARID1A, PHF12, ZNF410, TTC5, SP3, NCAPD2, TIPIN, GCFC2, DDX46, SMARCA1, SLU7, SAMD1, HNRNPUL1, TFAP4, ELOA, BTAF1, RPL7L1, UBA2, BAHCC1, ABCF3, TAGLN2, NR1H2, DNTTIP2, SMARCC1, TP53, POLE4, HDAC7, DUS1L, NAT9, ZBTB25, TSN, ILF2, DNTTIP1, DEK, CD2BP2, SARNP, HIPK2, ETV3, RTF1, BBX, RIF1, SLX9, PPM1G, SHPRH, NUP155, ZBTB1, SLX4, ATAD5, SFMBT2, CCDC12, DMAP1, NFE2L2, STIP1, RAD23B, RNF169, RPS6KA5, PRMT2IP, NEIL3, ARB2A, DTL, KDM5A, RPP38, FANCM, TBCB, ZNF281, POLR3E, LRRC59, BCL7B, IMP4, CDC23, CWC27, USP11, LPIN1, ERICH1, DIAPH3, NOC2L, RAD54B, RPRD2, CRTC2, SF3A1, CANX, ZNF687, NCOR2, NXN, CBX8, DCUN1D5, ARHGDIA, MGA, SART1, PNO1, USP39, PINX1, ASXL2, TRIM38, BRD8, CLP1, PAXBP1, ISG20L2, OTUD5, NOL4L, TRIM24, USP13, RPS16, E2F8, PRDM2, SF3A3, MLH3, NFATC2, CFL1, PIN1, RING1, NPM1, TTK, SUPT16H, ANGEL2, KRCC1, ADAT1, ANP32E, KDM4A, MAFF, SIMC1, IWS1, OSGIN1, USP48, DBR1, TAF9B, CENPC, MPHOSPH10, SH2D4A, MKI67, POLR2A, ZNF462, NUMA1, VRK1, GTF2H1, ZBTB7A, YY1AP1, PHF14, EXO1, ESCO2, METTL1, MSANTD2, CWF19L2, XRCC4, METTL3, RFWD3, PHF8, CCNK, RNF20, FAM222B, CMIP, FOSL2, ORC5, PHAX, FTH1, ORC2, ZNF292, NFIL3, EPC1, PUS1, ZNF398, CDK9, CDC25B, PGBD1, EIF4A3, GATAD2B, DMD, IRF2, ZNF174, RXRB, TAF7, MYBBP1A, BAZ1B, RTRAF, FSBP, RFC1, PRDX1, SNX3, HNRNPM, ARPC3, FLCN, ZNF618, NBN, NRIP1, KAT8, FAM50B, CTNNBL1, HCFC1, HDAC2, POLA1, HDLBP, PRDM15, LSG1, ARHGEF3, BEND3, DNMT1, FBL, CMSS1, PFKFB3, SIN3B, DSTN, WRNIP1, KIF22, ABRAXAS1, DDX41, SNRNP200, PRKAR1A, RPS18, RANBP3, USP1, STMN1, EIF3G, PTBP1, TADA3, EYA3, RDH10, KNOP1, USP28, ZNF500, YWHAQ, PMF1, PNMA2, ZNF800, DIDO1, HDGF, ZNF579, ARID1B, ZC3H18, STK39, NUCLEOLIN, ZBTB21, FOXK1, TUBGCP5, SUZ12, GTPBP4, SUGT1, DHX34, GMEB1, GATAD2A, NPM3, ZBTB38, NOL11, GATA4, ZMIZ1, ANKRD11, CLSPN, PIAS3, QSER1, TDP1, SUMO1, RRP1B, ZKSCAN8, LIG3, MTX2, HEATR1, MBD2, SMC4, MIS18BP1, MRGBP, IK, TSPYL1, ZNF24, NFYC, USP37, DIS3, DDX42, NFATC2IP, ZCCHC7, ZBTB43, KRI1, PBK, H4C1, RNASEH1, ZNF8, CIAO3, MYBL2, NRF1, UBP1, DHX8, TSEN54, RBL1, LCOR, KCTD15, MLLT3, POLD3, CPNE1, BCOR, ZEB1, ZEB2, ESS2, SRBD1, CTTN, TERF2IP, UBLCP1, ZNF445, RBM42, JUN, CEBPB, SMARCD2, ATF7, PCNA, SUDS3, TEAD3, LACTB2, MED8, IMP3, WTIP, RBM14, REXO4, ARID4B, SOX9, FLYWCH1, NOL8, CDC45, PHRF1, TRIML2, INO80, FOXN2, TRMT5, SOX13, TDG, MPHOSPH6, HDAC4, NDC80, BAG2, FOXJ2, AURKA, CFL2, VPS13D, GABPB1, KANSL1, EYA4, ISY1, TTC33, CNN2, AHNAK, NUB1, ETV6, LTV1, CHD2, NOL7, TPT1, NELFE, FAM111A, RBM41, OGA, AKAP17A, SH3GLB1, HNRNPA0, H1-5, XPC, NR3C1, KIF20B, CDC73, PSMD4, PPP4R3B, ERCC1, VPS72, GTF3C5, MED14, PARP2, TRMT6, UBR5, DBP, CTR9, OGT, CRNKL1, SPTY2D1, BRPF3, FLNA, HELLS, SMARCC2, MEF2A, USP7, PHC3, SMC3, ERF, POLD1, GLRX3, SYMPK, UBE2K, PPP2R1A, TBX3, KAT7, CHD8, MFAP1, PIR, MSL2, NSMCE3, QRICH1, TCEA1, PLOD2, ACTR8, ARPC5, UHRF2, NOP14, RBM47, CENPT, TXNDC9, RARS1, RBM17, ZBTB3, SLC4A1AP, PIAS2, CBX3, TOX2, SMC5, MAFG, ARMC6, NUP107, IGBP1, DOHH, SETX, KDM2B, ZC3H14, SAP30, NIPBL, SRFBP1, TARDBP, CELF1, HIRA, CWF19L1, SNAPC1, FTSJ3, CDK6, RWDD4, BRF1, PAF1, UBXN7, CDK12, MSH2, AHNAK2, MACROH2A1, PPID, PRPF8, EXOC8, PHF21A, UTP20, MIDEAS, PARP4, ERI1, PCGF6, ZNF274, ANLN, SPINDOC, CTBP1, INTS12, ZNF629, MAPRE2, INTS7, SEC22B, ELK1, MBD1, E4F1, ZC3H13, AATF, RPS3A, VRK3, KNL1, CEP44, GALM, DUSP4, MIER1, AK2, LIN9, DCLRE1A, PSMD8, CDK4, EFTUD2, CHERP, SBNO1, DCLRE1C, NARF, NDUFB10, MAFK, PCYT1A, ZBED4, INTS4, NPEPPS, SCAF8, ZKSCAN1, CSE1L, FOXP4, DDX10, SMARCA2, CRTC3, BMAL1, UBXN1, ZBTB11, BRCA2, CDH13, MYLK2, CHLSN, TEAD4, ZBTB35, PRDM11, HNRNPAB, PSMA4, SLC7A5, DDX18, ELF3, UTP3, KHDC4, ZHX3, SEPTIN9, NFRKB, ADAR, JUNB, PRKRA, PUF60, LRIF1, CCDC106, KHSRP, POLI, SIRT1, NR5A2, PRPF18, DAXX, KLF10, RMI1, NSUN2, HMGB2, AP2S1, ORC1, HMG20B, GPKOW, THAP10, ELAC2, ETV5, WDR3, CHD1L, NBR1, EP300, ATRX, BCAS2, TONSL, ZNF263, KLF5, GEMIN4, DDX51

Column: mmc7.xlsx-shRNA_screen_and_validation-SYMBOL
Caption: host antiviral factors among the IAV-induced SUMO targets and two required factors (Figure 6B; **Table S6**)  Table S6. Primary shRNA Screening Data and Validations for the Role of Host SUMO Targets during IAV Infection, Related to Figure 6
Genes (44): AFF4, BLM, RTF1, ZC3H18, CDK11B, RAD18, PIK3C2A, NSMCE3, IWS1, EME1, SMC5, NKTR, UBTF, SSRP1, HTATSF1, RBBP6, PIAS4, CDC73, SUPT5H, CTR9, ATP6V0C, NSMCE1, ARK2N, CHD8, RNF111, NSMCE4A, CFDP1, CHD2, LEO1, CLASRP, PPP1R26, BCL9L, CHD1, GPATCH8, BRD2, IRF3, EAF1, SRCAP, NSMCE2, ZFR, SUPT16H, PAF1, ZRANB2, SMC6
